Paper: PMC11966107
Source: Rummagene, which extracts columns of genes from supplementary tables. Genes are given as human symbols even where the study used another organism, and not in the table's order.

Column: oyae357.nxml-Table_2-Gene
Genes (5): KEAP1 FGFR1 PIK3CA NRG1 MTAP
